Paper: PMC6956558
Gene lists read by software from the paper's tables and supplementary files (Rummagene). Names were converted to human gene symbols, whatever the organism studied; row order is not kept.

Column: 12929_2019_593_MOESM9_ESM.docx-0-Primer_name
Caption: Real-Time PCR System machine. The sequences of primer sets are listed in Additional file **9**  Additional file 9: Table S1. Primer sequence for RT-PCR
Genes (6): GCK, HK2, RPL32, HK3, PGK2, PGAM2
